Gene lists read by software from the paper's tables and supplementary files (Rummagene). Names were converted to human gene symbols, whatever the organism studied; row order is not kept.

Genes (45): AMH SLC45A1 GATAD2A ANKRD45 WDR82 DRG2 PRDX6 HAPLN4 RABGAP1L HNF1A SFMBT1 NT5DC2 DARS2 NISCH GNL3 TYW5 PCNX1 TOM1L2 RFTN2 PLEKHJ1 GID4 P2RX4 SF3B1 GLYCTK DRC3 TM6SF2 COL20A1 BBS1 GIGYF1 NEK4 PPP2R3A PLCL1 ACTN3 DNAH1 SPPL3 SERPINC1 ZNF281 SLC9C2 ACE PCCB ZDHHC24 NDRG4 ZNF14 FTCDNL1 FTSJ3
Column: 42003_2025_8456_MOESM4_ESM.xlsx-Data4-Unnamed_2

Genes (108): ATXN7 PANK4 MAZ PRRT2 GPR137 NKAIN4 PC NYAP1 GRK2 GATA2 ALAS1 HIP1R TRIP6 DOT1L PLCH2 GNB2 KIF22 IPO13 PITPNM2 CSH1 GPC2 KAT5 MOSPD3 KCNA2 YTHDF1 FLRT1 PLCB3 KCNQ2 AP3D1 MSRA GAL3ST4 RHOD NPAS4 LRFN4 SAP25 PRPF6 PAGR1 NACC2 ZBTB46 ZCWPW1 CDIPT KCNA10 SPACDR PCMTD2 SAMD10 GMEB2 NPIPB13 TNFRSF14 SPTBN2 ITIH1 RCE1 BAD MARS2 MACROD1 ZFTA MVP SREBF1 SRRT NDRG4 TOP6BL CORO1B SFMBT1 OPRL1 PCOLCE SLC12A9 FBXO24 GOLGA6L4 RNASEH2C ACY1 KIF2C RBM4 LRCH4 ACTL6B KDM2A NPBWR2 MEPCE NT5M TLK2 RPL29 ST3GAL3 KCTD13 RBM4B SRP14 RTEL1 CHRNA4 BUB1B BAP1 CCS TCEA2 DNAH1 TSC22D4 C20orf204 AGFG2 ARFGAP1 CCDC87 SYT12 PEX10 UFSP1 LAMTOR4 PDE8A PHF7 HES5 WDR82 TFR2 ZNF512B CABP4 PRDM16 RERE
Column: 42003_2025_8456_MOESM4_ESM.xlsx-Data5-Unnamed_1

Genes (110): TRIP6 GPR137 SRRT YTHDF1 ARFGAP1 RHOD CCDC87 PCMTD2 RNASEH2C MACROD1 CSH1 ACY1 CHRNA4 RPL29 PLCB3 ZFTA RBM4 KCNA2 GATA2 KCNQ2 AP3D1 GRK2 ZBTB46 UFSP1 PLCH2 MSRA NDRG4 PCOLCE RBM4B PC PHF7 CDIPT BAP1 AGFG2 IPO13 SPTBN2 SAP25 SFMBT1 MVP BUB1B-PAK6 SAMD10 ITIH1 PRDM16 ALAS1 CCS SRP14 HES5 GPC2 GNB2 NYAP1 PEX10 ST3GAL3 WDR82 PDE8A SLC12A9 NPBWR2 CORO1B RCE1 NT5M ZCWPW1 GMEB2 TFR2 BUB1B DOT1L TSC22D4 DNAH1 NACC2 NKAIN4 ZNF512B SPACDR KDM2A TLK2 PAK6 KIF22 BAD PITPNM2 NPAS4 MARS2 LRFN4 KAT5 MEPCE FLRT1 SYT12 PRRT2 LAMTOR4 GAL3ST4 OPRL1 RTEL1 RERE MOSPD3 NPIPB13 KIF2C TCEA2 LRCH4 TOP6BL GOLGA6L4 SREBF1 PANK4 PAGR1 MAZ CABP4 KCNA10 KCTD13 PRPF6 TNFRSF14 ACTL6B C20orf204 FBXO24 ATXN7 HIP1R
Column: 42003_2025_8456_MOESM4_ESM.xlsx-Data5-Unnamed_2

Genes (6): IL20RB STAG1 PCCB SLC35G2 PPP2R3A MSL2
Column: 42003_2025_8456_MOESM4_ESM.xlsx-Data7-Supplementary_Data_7_Target_gene_candidate_for_rs13072690_identified_using_Open_Targets_Genetics_data

Paper: PMC12246159
